Paper: PMC7933708 (part 1 of 5)
Gene lists read by software from the paper's tables and supplementary files (Rummagene). Names were converted to human gene symbols, whatever the organism studied; row order is not kept.

Column: mmc2.xlsx-A7-target
Caption: in Figure S3. The original data of the 15 ceRNA networks are shown in **Data S1**  Data S1. Original data of the 15 ceRNA networks
Genes (1378): E2F1, CDC25C, CADM1, SLC25A22, SLC4A7, RTL1, MSH2, LY6K, TMCO1, NR3C1, NOVA1, MAD2L1, PDE12, HOXD8, CD40LG, MYRF, ADAM12, LAMB3, GALNT7, CRK, RGS3, MAPRE2, SLC16A10, PHC2, ERBB2, CUL2, FADD, PGC, ABCA1, FZD7, IL1R1, HOMER2, KRT7, KREMEN2, TAFA1, UCP2, SUFU, SNAI2, ZIC3, TXNDC12, MTX3, CTSL, BMPR2, COL3A1, ALG3, PKD2, MAN1A1, SMARCD2, DSG2, IKBKB, AP1S2, TSC22D3, BIRC3, EDN1, NT5E, G3BP2, MMP2, ID1, RET, SFPQ, CYLD, POGLUT3, NCOA2, MYCBP, DLL1, DAB2IP, ATG9A, CXCL2, RELN, WNK1, PPARG, SKI, CTBP1, PCDHB10, CUX1, ZEB1, CD276, KLF10, ATP6V0A1, UGT8, SLC11A2, CBX5, PDGFB, IDH1, PTPRO, ICAM1, ARL2, JAK2, ERCC3, NFAT5, ASXL2, SEMA4D, PPP3CA, SERTAD2, TNFRSF10B, TNFRSF6B, ADAMTS1, ONECUT2, LMNB2, UBE4A, GPX7, DNAJC19, EZH2, MITF, AP2A1, PDCD4, CAMTA1, ZNF763, RHEB, HDAC4, CDK2AP1, RAB30, IKBKE, RUNX2, MOSPD2, PDK1, ACVR1B, GALT, RARG, SCAMP3, CNOT8, ANPEP, PDCD6IP, TMOD3, ISYNA1, RAD51C, ST14, SNCA, PPP2R5C, DHX57, E2F6, LRRFIP1, FOXP1, PDGFA, FMOD, TTC9C, SLC7A6, BACH1, RASGRP1, FURIN, KHSRP, FNDC3B, WNT5A, ABCF2, EID1, RAVER2, AKT1, MAGEA2, RERE, SUZ12, NFE2L1, SLC25A32, NT5C3A, ELK1, SPDEF, GDAP1, FOXO3, H3-3B, PPM1A, BNIP2, CDK10, CASP3, RRP8, MID1IP1, CES1, TWF1, TGFB3, TGIF1, RBMS1, RPIA, HOXC8, NFIB, BMP7, MAP1A, NKRF, STAT5A, ARID2, ABCC4, POU5F1, CDK8, VEGFA, PTGFRN, LCLAT1, GSK3B, ADSS2, PPM1D, SOD1, CASC3, PTPRN2, GFM1, HLA-G, CHRNB1, MBNL1, SLC20A1, EZR, DEMA1, CDC42, RANBP3, PEX11B, KRT5, PRIMPOL, COIL, COL15A1, B3GALNT1, SRGAP1, MAP3K12, SLC35A1, TET1, ESR1, LAT2, SIX1, CDKN2A, TXN2, ZMPSTE24, MDH2, NUCB1, BBC3, HIPK2, IRS2, SMARCB1, SESN1, TIA1, RHOT1, SLC15A1, IL1RN, ZNF236, YY1AP1, FOXP3, NIT1, ITGA9, SLC7A1, TMEM184B, NEDD4, MAP7D1, SIRT1, NPC1, EFNA3, RAB40B, TAB2, HRH1, HOXB8, C1QBP, PRKAR2A, HELLS, CCL5, HOXC13, ZNF384, SOCS5, PIK3R2, GZF1, SLC16A3, GFPT1, IFRD2, THRB, KIZ, CBX7, TGFBR2, MMP16, ACADM, HMGA1, MAPK9, ADORA2B, PELI1, DPY19L1, VTI1B, CEP63, CDC34, ABCC1, DNAJB11, RGS2, VPS45, PDE2A, RAB9B, CCND2, HSDL1, MAGEA12, HAS2, CDH2, WT1, TNFSF9, BMF, DZIP1, MAP3K8, ACTA2, NUCLEOLIN, GNL3L, PEA15, UAP1, GRPEL2, SPTLC1, NAA15, CHEK1, ATRX, CDC25A, CPT1A, PTPN12, AKAP9, QSOX2, HNRNPK, SP4, CEBPB, BCL2L1, STRN, YAP1, CDIPT, MAP3K2, PRPF40A, WIPF1, RRM1, ITPR1, USO1, MMP24, CARD8, CXCL3, NCAPG, MUC1, ADAMTS9, LACTB, GGCT, GYS1, ATXN7, TAF9B, MYT1, DAP, USF2, VMA22, RBM8A, CPEB2, LRRC8C, RPL29, SERBP1, PEDS1, MAP3K7, HOXB7, PTPN7, NOTCH1, BRD3, MTNAP1, PNN, EPHA2, DNAJB1, SPPL3, AGR2, TMEM59, APC, RBL1, RPS7, GATA6, CSHL1, CBLN2, ABCE1, STK3, HSDL2, C1orf56, CPEB4, AGTR1, POLD2, NF2, HOXA9, KIF23, HOXA10, ITGB8, COL1A2, XBP1, JADE1, NCAM1, EIF4A2, CCL4, ZNF559, EGR3, ID2, RASD1, ARL10, TPPP3, GLUL, SERPINB5, PMS1, MAPK1, UTP15, MRE11, PLCXD2, CDK5RAP1, DLX5, ATP6V1F, EIF6, TMC7, SLC25A1, UBE2F, SMO, PDCD6, CCN1, CCR1, BARD1, TGFBR1, ODC1, IL32, IL1RAP, MRPS24, ABCA8, SCYL1, SERPINE2, NF1, MECP2, CXCL12, WDFY1, B3GALT4, CYP51A1, CAPG, CYP1B1, MERTK, TNC, PLOD3, SMCHD1, MRPS27, CASP7, RAF1, PLAT, CPNE6, MXI1, P2RX7, LIMCH1, RUNX1, SOCS3, PFN2, LIN28A, DNAJB4, SNAP29, WNT3A, BASP1, CKAP4, KMT2A, AURKB, TPM1, DDAH1, NLK, SIAH1, DPP7, SPCS3, YY1, KLF4, SQSTM1, FGG, LDAH, CAPRIN1, IGF2R, MATR3, NFKB1, EGR1, SLC25A24, RXRB, RAB28, ERCC8, CCNT2, SPARC, DNMT3B, MAP3K9, ATP2B1, GRIA1, PKN2, ERBB3, HPF1, MAPK14, CCNL1, INPP5D, FRG1, SACM1L, MYCN, PIK3R1, GTF2I, CCNF, BECN1, FN1, PTPN1, ACTR1A, MTA2, SYPL1, ARID4B, SH3BP4, CDH1, SLC25A13, MTLN, PRRC2A, HOXA1, TIMM8A, GTF2H1, SLC35B3, TNPO1, BNIP3, TERT, CUL3, TPM3, CPEB3, PRPF38A, CASP6, CUL4B, CXCL8, SRPRA, HIVEP2, HMGA2, GOLPH3L, EGFR, DDX3X, PPP3R1, IGFBP3, KCNS3, TXNRD1, SOCS2, CPNE8, SOX9, EIF4EBP1, ARIH2, NAA25, TRMT1, RAB2A, UBE2S, EIF2S1, ELAVL1, KLF5, RHOA, MEIS1, GAPDH, IL6R, ANKRD46, BCL2L11, CLASP2, PLXND1, RAD52, PSAT1, KLC1, THRA, RAD51, PLAG1, DUSP1, LIN28B, PGM1, TLR4, CAPZA1, ZNRD2, C1D, RHOC, TYMS, SEC11C, LRP1, KAT2B, MAT2A, ZBTB18, FARP1, TAC1, MLEC, PCDH8, DHFR, CD44, SLC38A5, MMP1, MAP2K1, REST, CDC14A, H4C1, HPN, LAMTOR3, MIB1, RACGAP1, SEC23A, DPYSL3, AHR, ITGB1, GPAM, PYM1, GOLGA5, HES1, RAN, CARHSP1, KPNA3, ATF6B, ODR4, SP3, RUNX3, MBNL2, HMGN1, RABGAP1, NR4A2, RAB5C, PICALM, ARHGDIA, AKAP8, ARHGAP32, RAD23B, MSH3, HSPA1B, UMPS, NR2E1, RAB1B, ABCB9, CDKN1A, FAM3C, OMA1, TSPYL1, FGFR1, TOMM34, NCOR2, CREBL2, TUSC2, CNOT9, KDM1A, TRIP13, SAMD10, PLAGL2, CCNE1, PXDN, BTRC, ACVR2A, TIRAP, CALCOCO2, AARSD1, MCM10, ABL1, TP53INP1, ELK3, CCNA2, EMP1, IL1A, TMED10, THEM4, DNAJC27, HOXD10, CSRNP3, ELAVL4, ATAT1, UBE2V1, DAXX, PERP, SERP1, CPSF1, SLC35F6, POLE4, SETD4, TM9SF3, TGFBI, ZNFX1, CYP1A1, ETS1, SLC7A5, MAP3K1, LYPLA2, JARID2, NCEH1, DLC1, RAB34, SRSF10, BRPF3, ZEB2, MPZL1, MYO10, HNRNPD, LPL, ITCH, DUSP12, MYORG, UGT2B28, CNOT4, FADS1, TRIM32, CIAO1, GALNT1, SEC24A, TBCB, HOXA5, MGME1, SHOC2, RAB21, EDEM3, JMY, PRRG4, TWF2, UBQLN1, PCBP1, MMS19, LAMC1, CCNA1, RASA1, RBM19, CCNJ, NXT2, RAI14, IPO4, WEE1, FAF1, TUBB3, PNPLA6, CLDN1, SLC30A1, RP2, UBE2Q1, PRKG1, HSP90B1, JUNB, SNAP23, ACP2, TNFAIP3, NPTX1, RCAN1, HIPK3, ICOS, FADS2, ZBTB10, DFFA, FXR2, PLK2, LDOC1, ATP2A2, FMNL2, BCAT1, PDGFRB, NAMPT, SMAD1, TRIM71, PRMT5, LUZP1, LATS2, IL24, CDCP1, E2F5, KRT80, PRIM1, CDK4, ERLIN2, DDIT4, TUG1, TP53I11, HECTD1, AGO4, RPP38, CIAO2A, POU4F2, TICAM1, MSI2, BET1, SNX1, NACC1, HNF4A, SERINC3, PKMYT1, DUSP23, ANKFY1, P4HA2, IGF1R, MMP15, RHOB, KLK10, PISD, SLC38A2, RRM2, RRP36, FOS, MAP3K10, PTAR1, TLR2, TMEM43, CRIM1, NCAPG2, KLK6, PLAU, IGF2, SGPL1, NARS1, IFNGR1, TCEAL1, CA12, PIM1, GORASP2, SCAMP1, CREB1, CFH, ARID3A, SPRYD4, PPARA, SYNE2, UGDH, RNASEL, NAPG, PRKD2, EIF4A1, PTGS2, SRSF1, TSPAN3, PLAUR, BMPR1B, ERC1, NPR3, POM121, UHRF1, HSF2, TGFBR3, PPAT, DIABLO, PANX1, KRAS, SLC12A2, MLLT1, PTK2, CARD19, TBCA, HRAS, ING4, GPD1L, ATXN1, ZFPM2, DSP, STX7, TMED7, DCAF7, NPAT, GPR137B, TIMP3, ADPGK, FAR1, EFNA1, CHUK, VPS39, PHB1, CASR, CCDC197, TM6SF1, SERPINE1, AGO1, CDKN1C, CCN2, CD46, TNRC6A, LAMTOR2, COL5A3, MMP23B, BGLAP, SPATS2L, DCTPP1, VAMP2, WFS1, ITGA11, PRDM1, TNFRSF10A, GPD2, CHPF2, RBM4, ATP11C, NCOA6, RECK, BRCA2, DACT3, SRSF2, ADGRG1, MTAP, WNT1, C20orf204, DNMT1, DTL, NKIRAS2, PRKCE, DOCK5, CHIC2, MEF2C, ATP6V1C1, XPA, TJP1, SOCS1, FZD1, GRN, JAK1, ANAPC16, MAFG, ARID1A, BAMBI, MDGA1, SEL1L, TGFB1, ARHGEF3, CDKAL1, SMAD2, SOD2, PARP8, CLU, ENOSF1, RING1, IER3, PTPA, FBXW11, NUDT19, COMMD9, ENTPD3, MMS22L, IRS1, CBX1, TNFAIP2, TOM1, KRT85, F2, FAS, SLC25A40, ARFIP2, ACTG1, CDK1, TMEM109, SLC1A4, PTPN13, HERC6, TNFSF11, THBS1, DHX40, ARPC5, PAPOLA, MSN, CDKN3, MEOX2, APAF1, M6PR, NOB1, SKAP2, KIT, SPRED1, CD164, LIF, RFT1, RB1, CLINT1, DCBLD2, MKNK2, TP53BP2, CTLA4, ABCC3, NOTCH4, TCF4, MPDU1, ZNF302, FGB, HNRNPM, RFX1, MEIS2, MRPS33, FBXO31, GNAI2, MRPL20, SNAI1, PPL, GDE1, MMP13, CD40, MLH1, RAB27B, SPOUT1, IKBIP, FGFRL1, PTPRJ, ZNF208, DMD, EBP, RBL2, FGF7, SOX2, GOLGB1, BCL7A, NR1I2, MYOC, FOSB, HOXA3, SLC39A10, AMIGO2, CPAP, HACE1, BCL2, FABP4, ISCU, ARF4, CEBPA, NIPAL2, ITGA5, UBE2J1, MAGEA3, GEMIN7, HDHD2, POLD1, KIDINS220, MYLIP, CDCA7, S100A9, EHD2, S100B, PNP, RDX, PIGR, TMEM87A, GLCCI1, USP1, ACVR1C, DKK1, ETS2, FUS, FSCN1, SOCS4, ECHDC1, GPR160, ALCAM, PEX13, MED6, YES1, FBXW7, SPRY1, PDE3A, STMN1, CHAF1A, KIF2A, LOXL2, TCF12, SPI1, NAA40, PTRH1, ANXA1, TDG, HBEGF, SELE, SOX4, CDC7, FLI1, LTN1, POLR2C, MED1, PWWP2A, BCL6, TACSTD2, NUFIP2, IBSP, NPNT, ULK3, API5, IL6, PBRM1, YIF1B, ATM, FNDC3A, CDC14B, PTPRK, POM121C, COL4A2, LASP1, SSR1, CUL5, SLC7A11, INSM1, FBN1, CTNNBIP1, IGF2BP2, CCKBR, STAT1, GRIN2A, EIF3J, HOXA7, RRP1B, AKAP1, SLC38A1, DNMT3A, DPH1, RPS6KA5, C5orf15, CCNE2, PA2G4, HNRNPDL, IL10, IFI27, ANAPC1, OSGEPL1, EED, ESR2, SEC62, CASP8, CRKL, SPRY2, CCND3, STRADB, PDLIM5, TCL1A, MRM1, PDGFRA, PGRMC1, POLE3, TRIM63, EIF4E, FGFR3, PPP1R7, KIF20B, CORO1A, IRAK2, PAFAH1B2, ZNF175, IL11, HTR1B, KBTBD2, PIPOX, TP63, ROCK1, VEZF1, E2F2, HMGB1, SMAD5, IRAK1, CDK6, RCOR1, PTEN, AURKA, EYA4, AGO3, ITGA2, VOPP1, COL4A1, OTULINL, WDR82, HARS2, TLE4, ALMS1, TAF4B, MDM4, ACTN1, PPP2R2A, NIPBL, TOPORS, PABPC1, PURA, SFRP2, CCND1, SGK3, PODXL, SNX15, ZNF622, CDCA4, CBFB, MAFB, CYP24A1, PTP4A3, KCNN4, BMI1, NTRK3, GEMIN4, MYB, RAC1, KCNMA1, ID3, ARL5B, CNPY4, TRAF6, NHERF2, PPP5C, FBN2, SLC45A3, PLK1, FOXO1, FEN1, SMAD4, CORO2B, VDR, PLEC, ELMOD2, GRM7, HARS1, PDHA2, TFG, SMC1A, PRAF2, TSPAN8, PAK1, PTX3, BRCA1, GATA4, NCOA3, GRIA2, GTPBP3, NEK4, RARS1, TGFB2, DIO3, CDK5RAP3, NT5DC1, WDR6, DDX5, DND1, BTG2, ATAD3B, IFRD1, ERMP1, TPI1, NUP93, JAZF1, FZD3, CDX2, TMED3, P4HB, SEH1L, ATP10D, RNF144A, SLC4A10, MYO6, SLC35A4, IFIT5, TOB2, UVRAG, TP53, EDNRA, ARHGAP29, MET, PRKCI, ZAP70, ADCY6, TMEM41B, AFF1, ARNT, IRF4, KLF13, CSNK1D, DICER1, CTNNB1, UBE2I, ROCK2, LRP4, PSMG1, DET1, SP1, EDEM1, PLEKHA8, CRHBP, HMOX1, TSPYL2, DOCK4, G3BP1, DIPK1A, CASP9, HSPA1A, MARCKS, MAOA, HIF1A, INPPL1, RCN2, COL1A1, CEMIP2, PHKB, TENM2, SOX5, TIAM1, CDC6, PROX1, CHD9, MARS2, VAMP3, RTN4, ACVR1, HYAL3, RHOG, NID1, RAB6A, ZFP36L1, CHORDC1, DMTF1, VSNL1, UGP2, IL1B, CLOCK, AKAP12, SRPRB, CEP72, MSH6, ETV6, PIAS1, JAG1, RAB22A, JUN, DDOST, CCL1, PPIF, CHD1, TRAM1, ARPC5L, CNN3, ABHD10, GNA13, SELENOI, CDKN1B, CLIC1, FGF2, ANLN, NXN, ABCG2, AXIN2, GPD1, MEF2D, DIPK2A, HTR3E, GADD45A, TSHZ3, AP2M1, SLC75A1, WASF3, JUND, STAT3, TMED2, PHLDB2, HSD17B12, MED16, RAB23, NOTCH2, CHMP2A, MYC, PSMD2, LAMTOR5, NFIA, PIK3R4, CFL2, MIS12, SYCP1, MUC17, SLC12A4, ERBB4, MLLT11, ARFIP1, ARL15, BAP1, TRABD, BIRC6, UBAP1, NRAS, HTR2C, CDK2, CACNA2D1, MTRR, BACE1, GAK, IMPDH1, GLI1, MCL1, HOXA11, BIRC2, FGA, NEFM, VCAM1, CXCR4, PHF20, BDNF, DCX, AMMECR1, EP300, TFRC, TPM2, PSME3, MYO1E, SIGMAR1, IGF2BP1, STAM2, TRIB3, EGR2, CSF1, MTDH, E2F3, SDCBP, BAK1, BCL2L2, ZNF652, CEBPG, EHD1, MAGEA6, ATG3, ATF6, RDH10, SP7, RIDA, KIF22, AP1S1, TMT1A, DENND6A, POU2F2, PTCD3, ITGB3, CGN, UHRF2, ADIPOR2

Column: mmc2.xlsx-AM-target
Caption: in Figure S3. The original data of the 15 ceRNA networks are shown in **Data S1**  Data S1. Original data of the 15 ceRNA networks
Genes (1328): F2, CFH, MAPK1, WASF3, IRAK2, ATM, TNFAIP2, PRPF38A, FOSB, SEC62, ODC1, PSME3, MLLT11, CXCL2, B3GALNT1, RBL1, MED16, CREBL2, WDR6, BMF, ABCC3, RAI14, NAA40, ECHDC1, EZR, ZMPSTE24, TIMP3, PRMT5, GPD1, CPNE6, JUN, CEBPB, CDKN1C, PPAT, ADCY6, KIF22, SLC38A2, QSOX2, KRT80, PKD2, PDHA2, FRG1, UBE2F, DOCK7, CD40LG, ARNT, SLC12A2, C20orf204, ARID1A, RCOR1, KCNMA1, TENM2, LAMTOR5, MET, DHX57, PTP4A3, RPIA, DICER1, COMMD9, SEMA4D, FAM3C, G3BP1, PLCXD2, SSR1, SCAMP3, PYM1, GZF1, DNMT1, ERBB2, SPPL3, SP7, DCBLD2, GTPBP3, AKAP8, CDKN3, SOD1, SCAMP1, TXNDC12, PNPLA6, EPHA2, SMCHD1, ADAMTS1, FURIN, CCKBR, ENOSF1, ZNF622, PPM1D, KIT, FOXP1, TNFRSF6B, TSPAN8, ARPC5L, USP1, NPAT, MAFB, PCDHB10, ARID3A, MSH2, FBXW11, ZFPM2, MAFG, VMA22, FGFR1, ZNFX1, DTL, REST, ETS1, ATG3, RAF1, GOLGA5, AKAP1, NOTCH2, HACE1, CASP9, MMS22L, P4HA2, BCL2L2, GFPT1, CDKN1A, FNDC3A, MLLT1, CDK4, MYC, COL4A2, CDC25C, CCNF, CXCR4, BTG2, PDCD6, BRPF3, FADD, CDKAL1, XPA, SLC35B3, CIAO1, TGFB1, ST14, E2F3, NFKB1, SLC7A6, MPRIP, UBE2V1, DPY19L1, CASC3, MDH2, IL24, JAZF1, HES1, RDH10, CRK, MYB, CAMTA1, SLC15A1, SERBP1, MSH6, RHOG, DACT3, GRIA1, HNRNPDL, CAPZA1, NLK, NUP93, CNOT9, RGS2, DEMA1, AP2M1, PRRC2A, PPARG, MID1IP1, RRP36, ABCC4, SELE, WDR82, CA12, BMI1, PCDH8, MYT1, NT5DC1, ACVR2A, SYNE2, RRM1, COIL, MED6, SLC45A3, PAPOLA, ARIH2, NAA25, COL1A1, USF2, TMED7, NFE2L1, SIX1, MBNL1, ATP6V1C1, POM121C, SP4, ARHGAP29, NR1I2, HTR1B, TSPAN3, PHKB, PTPA, ZNF652, HOXD10, CDC14B, SLC25A13, FGF2, TXN2, FZD7, TMEM41B, WNK1, CORO2B, RCN2, HSP90B1, CCNE1, CYLD, STMN1, RACGAP1, SEL1L, GTF2I, E2F6, CACNA2D1, HNF4A, LY6K, PDCD6IP, CSNK1D, TRMT1, KRT5, MTLN, DLG5, RAB22A, NPTX1, S100A9, GALNT7, CCNT2, MCL1, CDX2, GATA4, POLE3, BCL2L11, IRS1, MAPK9, CHD9, POLE4, MKNK2, CNPY4, PTGS2, LAMTOR3, FGA, BAMBI, ZNF302, ADAMTS9, RPP38, SOX4, TM9SF3, FGG, MRPS24, GNL3L, NXN, PA2G4, KAT2B, INPP5D, CCDC197, SMAD5, CUL3, SETD4, GDE1, CDK10, CCNE2, HSDL2, IKBIP, MAGEA6, GAPDH, IFRD1, CCNA1, HYAL3, GRIA2, SRSF1, MAT2A, HDAC4, AHR, EDEM3, UBE2Q1, PRIM1, ELMOD2, NR2E1, NIPBL, FAS, IGF2BP1, EGR2, NID1, WDR44, BNIP3, SPI1, VDR, PDGFB, FADS2, MLEC, SESN1, BTRC, JUND, MGME1, SEC11C, FNDC3B, DLL1, CCN2, MAP3K2, UHRF2, CES1, MOSPD2, RET, TP53INP1, LIN28B, CDKN2A, RAN, DDX5, SLC7A11, RAB34, CDC6, DLX5, RRP8, RBM4, IFRD2, MSI2, PTPN13, MAP3K10, ABHD10, ZNF236, DOCK4, AGO1, MTA2, MIB1, ANKRD46, SLC38A1, SRPRA, NCAPG2, PCBP1, ASXL2, ABL1, SMAD2, RP2, EIF4EBP1, ZEB2, YY1AP1, ATP6V0A1, HNRNPD, TRIM71, PLAGL2, DPH1, ROCK2, PDGFA, ANPEP, CDC14A, CCND2, CUL5, CCND1, ITGA5, SFPQ, AURKB, FGF7, APC, RAB40B, CDC42, HOXA9, NRAS, MARS2, DND1, GGCT, GYS1, CFL2, PIK3R4, SLC16A10, GEMIN4, CRKL, TP53, DNAJB1, ZIC3, PWWP2A, MAGEA2, RELN, E2F2, MAD2L1, STRADB, TLR2, TSC22D3, S100B, XBP1, KLC1, TRIP13, POU2F2, CBLN2, PPP2R5C, EP300, SPDEF, LUZP1, ISCU, TNRC6A, ODR4, RBM8A, CCL4, PLOD3, SACM1L, CLU, EGFR, E2F5, LAMC1, PNP, MBNL2, MYCN, MYORG, CSRNP3, SIGMAR1, PDK1, PIM1, JAG1, NUFIP2, SRGAP1, MPDU1, KLF13, EGR1, HSPA1A, RHOA, BMPR2, BRCA2, HBEGF, CDK6, PAK1, IL32, OSGEPL1, YIF1B, SLC25A22, DCTPP1, SERPINE1, POU5F1, PDE12, SERINC3, SLC25A40, MPZL1, PLEKHA8, ZNF175, PPP1R7, TM6SF1, DAP, TOMM34, EDN1, MMP2, PTCD3, ZEB1, NPNT, MAN1A1, DSG2, YAP1, EIF4E, DMTF1, SLC16A3, HMGN1, TRAF6, PPP3CA, CYP51A1, FOXO3, WIPF1, TACSTD2, CPT1A, MAP1A, CPSF1, SEC24A, GALT, MYO6, HTR3E, MAP2K1, CBX7, ADPGK, C5orf15, TXNRD1, POLR2C, UAP1, HARS2, SLC7A5, CREB1, PDE2A, DUSP23, MXI1, PFN2, SNAP29, KHSRP, HIPK3, RDX, FAF1, PEX13, NUCB1, M6PR, CARD8, PGM1, PKMYT1, RPS6KA5, PRKCI, VTI1B, ARID2, MAP3K1, RHOB, NF1, NCOA6, IL1RAP, CD44, BAK1, CHRNB1, ARFIP1, ABCF2, PRKCE, TMT1A, TAF9B, ADAM12, CDK8, G3BP2, RTN4, DSP, PRKAR2A, KRAS, MATR3, TMEM184B, JMY, ABCA1, CCR1, CNN3, GNA13, CEBPA, CHMP2A, TYMS, RAB5C, ERCC3, SNAP23, IER3, TPPP3, CLOCK, FGB, CEP72, UGP2, NT5E, OTULINL, RAB28, KLF4, HOXB7, CD46, TIRAP, BARD1, MCM10, IGF2R, LAT2, PLK1, DNAJB11, KLF10, RAB2A, IL1B, CD164, NKIRAS2, EIF4A2, CDC25A, HOXA5, ADSS2, MUC17, ITGB1, RAB9B, CDC7, SEC23A, PLK2, PEDS1, CHORDC1, BBC3, STAT3, MITF, ATP6V1F, TRIM32, TGFBR3, CUL4B, PTPRO, RABGAP1, CPEB2, RING1, AKAP12, PIK3R2, MTNAP1, ATF6B, ITGB8, TPI1, ATAT1, CASR, TBCA, ERBB3, PTPN12, CPNE8, NT5C3A, MLH1, HOXA11, NCAPG, RAD52, NR3C1, EIF2S1, ALG3, WFS1, JAK2, TOPORS, DMD, JADE1, PODXL, FMOD, GATA6, YES1, SOCS3, SNAI1, VAMP2, MTX3, AARSD1, CARHSP1, CXCL12, DIPK2A, IPO4, SLC75A1, BACH1, MAPRE2, HSF2, HMGB1, HOXC13, MEOX2, SLC1A4, PSMG1, RRP1B, MMP15, FUS, PABPC1, AGO3, STAM2, SLC35A1, LRRFIP1, MRM1, SKI, SELENOI, MEIS1, SERP1, C1D, PDE3A, HRH1, FADS1, LCLAT1, FAR1, IGF2, RNF144A, RTL1, AP1S1, WNT5A, PIK3R1, EED, RB1, ITCH, TCF4, UBE2J1, AFF1, POGLUT3, IGFBP3, PPM1A, DNMT3A, ARHGEF3, CPEB4, CTLA4, B3GALT4, CLINT1, TUG1, SAMD10, HNRNPM, DFFA, LATS2, ABCG2, AKT1, NPR3, SUZ12, TPM3, TERT, STAT5A, ATF6, DUSP12, CKAP4, CDH2, WEE1, IFIT5, BNIP2, ESR1, MYOC, KIZ, RBM19, HDHD2, DIPK1A, ACP2, RAD23B, TUSC2, PHC2, HPN, TNC, TP53I11, CTNNBIP1, RNASEL, ISYNA1, KIF23, IL1A, MEIS2, SMC1A, FN1, PHF20, RRM2, PTEN, ARL2, ESR2, LPL, CDKN1B, HTR2C, BIRC3, MAP3K9, PHB1, GLUL, FLI1, CDCA7, SHOC2, LIF, IRF4, ITGA9, GPX7, ERMP1, PLXND1, NCOA3, HSD17B12, ATP10D, TJP1, CDCA4, EZH2, LIMCH1, RECK, TAF4B, GALNT1, ARL10, IMPDH1, NAPG, MYRF, SPRED1, TMOD3, MYLIP, TGFBR1, TP63, PHLDB2, CEBPG, MAOA, GPR137B, PRKG1, PEA15, NUMB, HMGA2, HPF1, RAB1B, SLC35F6, ERLIN2, BMPR1B, RAC1, SRSF10, API5, SPRYD4, SPCS3, GPAM, UBE2S, EMP1, HAS2, PIGR, BAP1, MYCBP, TMED3, RARS1, SIAH1, MUC1, TNFSF11, GADD45A, AP1S2, CCND3, ACADM, FGFR3, PLAT, NAMPT, MMP23B, RARG, BMP7, KIF2A, ACTA2, RAB6A, CTBP1, CLASP2, ARF4, DIABLO, TMEM43, SNX1, PAFAH1B2, HARS1, SQSTM1, NPC1, PRKD2, MRPS27, CEP63, STK3, PDLIM5, DCAF7, DET1, COL15A1, CLDN1, HOXB8, RFT1, BDNF, AGR2, RPL29, NCAM1, JARID2, GOLPH3L, STX7, MMP13, STRN, CDH1, SNCA, CYP1A1, RAB27B, WNT3A, VEGFA, BCL2L1, ARHGDIA, NEK4, PIAS1, ZNRD2, ATXN1, CNOT4, LYPLA2, FMNL2, CADM1, COL5A3, EYA4, TNPO1, KIDINS220, HOMER2, UBQLN1, SOX2, IL1R1, ELAVL1, CPEB3, DLC1, CD40, HSPA1B, UHRF1, TCF12, ZNF559, SKAP2, NARS1, IKBKE, ARHGAP32, CDK5RAP3, TIAM1, NAA15, CPAP, AMMECR1, TMED10, PROX1, DENND6A, ZAP70, SOX9, SMAD1, LDAH, TET1, MMP1, ATP2B1, TOB2, GLCCI1, DCX, CDK1, SPTLC1, IBSP, DPP7, FSCN1, HOXA1, BCAT1, AGTR1, LAMTOR2, HRAS, FBN2, SMAD4, SNX15, TAFA1, EIF6, CAPRIN1, HOXA10, RPS7, ENTPD3, TNFSF9, CUX1, SLC25A24, LASP1, VCAM1, WT1, TNFRSF10A, RIDA, ATG9A, PDCD4, INSM1, AP2A1, PMS1, WNT1, ANLN, CEMIP2, EIF4A1, KLF5, AGO4, CXCL8, MMP24, CGN, FZD1, GEMIN7, VOPP1, LACTB, UGDH, GRN, CCNA2, NOTCH4, DDOST, ID1, ABCA8, KDM1A, GPD2, CTNNB1, DNAJB4, PEX11B, FEN1, ANAPC16, SEH1L, TCL1A, PTAR1, P2RX7, TPM2, SLC30A1, TSPYL1, CRHBP, TGIF1, RUNX1, IL1RN, ACVR1, RHEB, ANAPC1, MECP2, KPNA3, RAB30, PISD, ICAM1, CASP3, ZNF763, BACE1, CDK5RAP1, DPYSL3, ITGA2, GORASP2, GNAI2, HMOX1, PURA, SERPINE2, PDGFRB, ROCK1, RBL2, RHOT1, IL6R, IRS2, CORO1A, MRPS33, CIAO2A, TICAM1, TGFB2, DDIT4, CSHL1, PGRMC1, NOTCH1, RAVER2, NEFM, FOS, ETV6, UMPS, TMCO1, ARL15, ELAVL4, SLC20A1, IGF1R, IRAK1, NOVA1, EIF3J, P4HB, BCL2, RASD1, CYP1B1, YY1, CASP8, CD276, RAB21, INPPL1, IL11, ADIPOR2, IL10, ACTN1, NHERF2, TMEM87A, RASGRP1, MYO10, POU4F2, FBN1, PDGFRA, PANX1, KRT7, MTAP, BIRC6, HLA-G, DKK1, ATRX, ALMS1, CDK2, ATP11C, TRIM63, POLD1, ABCC1, MMS19, CHD1, PRDM1, HMGA1, CDIPT, TRIB3, FBXO31, LRRC8C, ERBB4, EFNA1, UVRAG, ALCAM, PIPOX, EDNRA, VPS39, LMNB2, GDAP1, NACC1, BET1, PSAT1, HIPK2, MEF2C, NIT1, C1orf56, UBE4A, SMARCB1, CHAF1A, SLC39A10, SLC11A2, PPP3R1, MSN, CCNL1, MARCKS, CNOT8, DHX40, C1QBP, HERC6, DNAJC27, CASP7, BECN1, UGT2B28, RUNX2, EDEM1, HOXA3, LRP1, TAC1, SLC4A7, CALCOCO2, CHUK, AXIN2, SOX5, HELLS, HIF1A, MAP3K12, COL4A1, RAD51, RXRB, DNMT3B, ZNF384, COL3A1, CCNJ, UBAP1, ZNF208, NEDD4, H4C1, PPIF, CYP24A1, RERE, HSDL1, TP53BP2, ACTR1A, ATP2A2, TIA1, BGLAP, TTC9C, KCNN4, IKBKB, HOXA7, LOXL2, ITGA11, TNFRSF10B, SP3, PRPF40A, TCEAL1, ID3, RFX1, PBRM1, ING4, JUNB, DDX3X, SMO, TFG, PELI1, PSMD2, TWF1, PLEC, MED1, LTN1, H3-3B, PGC, PTGFRN, ANKFY1, CDK2AP1, ONECUT2, MAPK14, ICOS, SNAI2, ABCB9, THEM4, ID2, TWF2, ZBTB10, GPR160, TBCB, CLIC1, SPRY1, SCYL1, PLAU, RHOC, GAK, PRIMPOL, CARD19, MEF2D, CBFB, KRT85, THRB, EBP, DAG1, POLD2, PTPRK, CUL2, FARP1, DDAH1, DAXX, NR4A2, TOM1, MTDH, NCOA2, HOXC8, SYPL1, GOLGB1, VSNL1, SERTAD2, SFRP2, NCOR2, MAP3K8, SPRY2, EID1, SLC4A10, IFI27, BIRC2, TDG, SOCS2, BCL6, SPARC, NUCLEOLIN, COL1A2, EHD2, ZBTB18, UTP15, PLAG1, MRPL20, LAMB3, STAT1, CCL1, DNAJC19, BCL7A, PTRH1, DIO3, SP1, AKAP9, ATXN7, ARID4B, BRD3, KLK6, KBTBD2, UCP2, GPD1L, SLC25A32, PPP5C, VPS45, APAF1, DERL1, OMA1, CCL5, SLC35A4, NIPAL2, FBXW7, ACVR1C, GSK3B, MSH3, BRCA1, IFNGR1, MAGEA12, SOCS1, FZD3, RUNX3, MERTK, ARPC5, PLAUR, SERPINB5, TGFBR2, ELK3, CRIM1, DAB2IP, ARL5B, SUFU, PARP8, FOXO1, NOB1, PPP2R2A, CDC34, TLR4, TGFB3, CHIC2, MDM4, MTRR, GLI1, ATAD3B, GRPEL2, KIF20B, ITPR1, THRA, SLC25A1, TMED2, PNN, KCNS3, SPOUT1, ACVR1B, ADGRG1, TMEM109, TRABD, FOXP3, TMEM59, THBS1, PERP, TRAM1, POM121, DUSP1, ELK1, RGS3, GRM7, SOD2, IGF2BP2, PRRG4, MAGEA3, CCN1, SMARCD2, CTSL, EFNA3, ULK3, HECTD1, CXCL3, FABP4, ITGB3, RAD51C, GTF2H1, PPL, CHEK1, FXR2, LIN28A, PPARA, TMC7, NUDT19, SRSF2, NXT2, SGK3, SLC12A4, USO1, TGIF2, TFRC, MIS12, CASP6, TNFAIP3, SGPL1, RASA1, HNRNPK, NFIA, KREMEN2, SLC7A1, MRE11, IDH1, HOXD8, UBE2I, NFAT5, MAP3K7, CBX5, LRP4, ZFP36L1, UGT8, SYCP1, ETS2, KMT2A, SIRT1, TUBB3, E2F1, RBMS1, PTK2, EHD1, ARFIP2, JAK1, NTRK3, DHFR, KLK10, PTPRN2, CHPF2

Column: mmc2.xlsx-Apo-target
Caption: in Figure S3. The original data of the 15 ceRNA networks are shown in **Data S1**  Data S1. Original data of the 15 ceRNA networks
Genes (1107): GTPBP3, CADM1, RCAN1, CDKN1C, HOXA5, MMP24, SPPL3, BTG2, PERP, CDK2AP1, RRP8, MAFB, RAB22A, TM6SF1, CEP72, KIT, WT1, EZR, SLC35A1, ZIC3, NXT2, ERBB2, WDR44, IRAK2, GTF2H1, CCNE1, UBQLN1, MAPK9, SPCS3, PKMYT1, EDNRA, PDGFRB, MSH6, RB1, TXNRD1, RRM2, IL1B, CPSF1, AMIGO2, SUZ12, DTL, AXIN2, MEOX2, TERT, CASP6, CCNA2, APC, KHSRP, CCN2, DLG5, DFFA, EZH2, SRGAP1, HTR3E, AKAP1, API5, ZEB1, CDKAL1, MID1IP1, DPP7, CNOT4, ACTN1, JUN, UHRF2, SEH1L, CPEB3, SCYL1, CHAF1A, GLCCI1, SKAP2, EDEM3, MYRF, NR3C1, ZNF559, GPD1, NIPAL2, CCNE2, SMAD1, ACP2, DIO3, CRK, NFIA, NUP93, GPR160, ID3, CPEB4, CASR, SYNE2, IMPDH1, ARPC5, BIRC6, NIT1, PTEN, LYPLA2, RHEB, CNOT9, GPX7, UBE2F, MTLN, PLK2, ARID3A, RCOR1, MTDH, NAA40, PTRH1, ACTA2, RAB23, MYO6, ADAMTS1, HRH1, PRPF40A, CD46, ETS1, CLU, IL24, PNPLA6, MMP2, UVRAG, PXDN, CACNA2D1, STX7, CLINT1, MAGEA3, CCNA1, ACTG1, ZNFX1, ODR4, IL1RN, RECK, MED6, NCAPG2, CUL5, KCNMA1, UGT2B28, GEMIN7, ID1, SNAI2, DCAF7, FMOD, CUX1, TP53, CUL2, RDH10, BMPR1B, ZFPM2, CLIC1, CSRNP3, JAG1, CASP9, ACVR1, NOVA1, SLC25A40, ISCU, MAP3K1, MLLT11, TMED10, LAMB3, ANPEP, MAGEA6, COL1A2, ATP6V1C1, TIRAP, PPM1A, CDK1, PDE3A, MMP15, CCL1, CPT1A, NR2E1, VEZF1, ABCC4, ANLN, KCNS3, CAMTA1, KRT85, DDIT4, SELENOI, MDH2, KRAS, FZD1, RARS1, ATP6V1F, SNAP29, PRKCE, PRRG4, NT5C3A, NAMPT, SIX1, MAP2K1, ENOSF1, ENTPD3, SOX5, SIAH1, CDKN1B, MAPK14, HSP90B1, RAVER2, FLI1, PDGFA, AGR2, ANAPC16, IKBKB, CCND2, SERPINB5, BCL7A, AGO3, ATXN7, PDE2A, TMT1A, RPIA, TPPP3, EIF4EBP1, CCDC197, BRCA1, HOXC13, PPIF, IKBKE, CDC6, CYP51A1, CBX7, NT5E, NLK, SERTAD2, COL4A1, CES1, RAB21, CREB1, FBXO31, TMOD3, PPP3CA, PTAR1, SEMA4D, SEC11C, BTRC, RUNX1, TOMM34, VAMP3, NPNT, GPD1L, PELI1, MBNL1, SPTLC1, MEF2C, BIRC3, HERC6, CNPY4, SLC16A10, PLCXD2, SLC38A2, EFNA3, GAK, PTPRN2, IL1A, ANKRD46, NCOA2, HMGA1, DNAJB4, RAB9B, FGG, LIN28B, PIM1, CBX1, CLOCK, ARFIP2, UBE4A, FADD, STAT3, KLF13, SAMD10, ZBTB18, CSHL1, COL4A2, STAT1, GATA6, KLK6, HIPK2, CHPF2, CLASP2, TGFB2, GRPEL2, GPD2, NFKB1, HLA-G, SKI, RAB28, UGP2, PURA, PHB1, CYP1A1, SLC35B3, ATP10D, G3BP2, RHOA, TRMT1, RPL29, RERE, SP1, FGF7, CDIPT, CORO2B, DHFR, ZNF763, ARL5B, DDX3X, DDX5, SMC1A, GALT, ERCC3, HIPK3, SLC7A1, DNAJB1, C1QBP, MAP3K7, ODC1, VTI1B, UAP1, RRP1B, SACM1L, FOXP1, ATG9A, SIRT1, BMP7, SLC7A6, SNX15, THRA, ARL2, PHF20, ULK3, ANAPC1, TENM2, COMMD9, MAFG, EID1, MSN, CDCA7, PPARG, PRPF38A, GDAP1, AKAP9, PLEKHA8, WDR6, ERLIN2, NUCLEOLIN, PLK1, IRAK1, TOPORS, ERMP1, BAP1, ABHD10, KLK10, HSDL1, SERPINE1, LDOC1, ING4, TCEAL1, BET1, ACVR1C, DZIP1, BRPF3, CPEB2, ATF6B, ELAVL1, SCAMP3, EHD2, SDCBP, TJP1, CBX5, PLAGL2, STAM2, KIDINS220, KLF4, NAPG, PNP, DNAJB11, BAMBI, ID2, CXCL3, HMGB1, ESR2, ABCC3, IDH1, GRIN2A, GLI1, MAP3K10, ZNF652, PPP2R2A, XPA, CLDN1, PEA15, PTPRJ, FOS, NT5DC1, E2F3, GLUL, ABCE1, CNN3, PISD, MAP3K9, MAOA, SLC20A1, TIAM1, DET1, TMCO1, JUND, AMMECR1, HOXA11, FMNL2, ESR1, LTN1, EPHA2, DPYSL3, TUG1, HOXA10, PLEC, ITGB3, CDC14A, MAP3K8, TNFRSF6B, E2F1, SMCHD1, POU4F2, NUDT19, UMPS, ATAT1, DNMT3B, VPS39, CTLA4, SFRP2, AP1S1, BMPR2, MET, ITGA5, DMD, DHX40, CREBL2, AFF1, CEBPB, PTPRO, ACADM, KIF2A, RCN2, RPS6KA5, TACSTD2, NOB1, NKIRAS2, PMS1, SEL1L, IGF1R, CCR1, CDKN2A, POM121C, CRIM1, YY1, IRS1, BECN1, PEX13, PIAS1, BDNF, SSR1, RDX, BGLAP, CCL5, RP2, LCLAT1, KREMEN2, FNDC3B, SYCP1, TMED3, SH3BP4, WDR82, CDX2, KIF23, PPM1D, TGFB3, BCL2L2, SLC25A32, SNCA, NCAM1, PODXL, ITGB1, ATM, UHRF1, RELN, VDR, LAT2, IFRD2, PPAT, CASC3, SLC4A10, LMNB2, RET, BACE1, ATAD3B, CYP24A1, MAP3K2, GRN, SPI1, MUC1, SLC45A3, SQSTM1, SP3, USO1, CHORDC1, MAN1A1, VOPP1, ETS2, TOM1, EDN1, WASF3, LASP1, THBS1, SETD4, CIAO1, MSH2, CDK4, CHRNB1, CFL2, TMEM87A, EMP1, KLF10, MYO1E, AGO1, FUS, CXCL12, BRD3, VEGFA, BARD1, TCL1A, TP53I11, CARHSP1, TNFAIP3, NPR3, DUSP1, NTRK3, THEM4, SOCS1, CYLD, CRHBP, MRPS27, FZD7, TNPO1, IL1RAP, SNAI1, BNIP3, RAB40B, ARHGEF3, KLC1, NOTCH2, MRE11, VMA22, NOTCH1, CDK2, ZNRD2, PRKCI, RAB5C, SESN1, SLC15A1, MYT1, RABGAP1, PKD2, MARS2, PNN, NCAPG, PSMG1, SMAD2, ERBB3, THRB, ADPGK, AKT1, CASP8, PLXND1, LUZP1, ELMOD2, ZFP36L1, HACE1, SOCS2, ELAVL4, PDGFRA, GZF1, MAP7D1, E2F6, SLC38A1, TGFBR1, TRAM1, FGF2, KAT2B, CDKN1A, EGR3, TMEM109, ITCH, LRP1, UBAP1, CCN1, FSCN1, B3GALNT1, BACH1, FABP4, PRMT5, PPP5C, FEN1, SYPL1, SOX4, GRIA1, ABCA1, POLD2, EED, SOCS3, RAB34, E2F5, TFRC, MAT2A, WNT3A, WDFY1, PTPN13, ARPC5L, ZEB2, SOD2, CORO1A, MYC, SRSF2, PHKB, PIK3R4, WEE1, RAI14, RAC1, PTCD3, SPDEF, FARP1, SP7, ERCC8, NR4A2, RGS3, KIZ, DLL1, SPRED1, ST14, UBE2S, GOLGB1, DND1, F2, CCND3, FAS, CDC25C, TMEM59, GPR137B, CCND1, ITPR1, UBE2I, DIABLO, CFH, RAF1, ATP11C, SLC25A13, JUNB, JMY, VCAM1, ANKFY1, CALCOCO2, GNAI2, PTPN1, PEX11B, NCOA3, NID1, DENND6A, ABCG2, TMC7, FGA, POM121, NR1I2, S100B, CARD19, MEIS1, HOXA9, LIF, USF2, CHD1, PCDHB10, NIPBL, NF2, RAB2A, BRCA2, TPI1, RFT1, CDK5RAP1, RASGRP1, DAXX, CEBPG, SLC75A1, TRIM32, EGR2, MED1, RIDA, PAFAH1B2, TGFB1, DCBLD2, TPM2, H3-3B, RNF144A, CCL4, PRKAR2A, HOXD10, NAA25, IGF2, CPNE6, AGO4, CKAP4, DNAJC27, TSPAN8, AKAP12, POLE4, ZNF208, PRRC2A, H4C1, ALCAM, KBTBD2, IL11, FOXO3, MBNL2, ITGA11, SRSF1, SGPL1, CDK10, TLR4, NACC1, CDKN3, POLE3, EGFR, NUFIP2, CCKBR, DHX57, COL3A1, AURKB, PRKG1, TP53INP1, WNK1, BBC3, PAPOLA, HTR1B, MKNK2, STAT5A, HELLS, MYOC, ZMPSTE24, GORASP2, EHD1, PLOD3, COIL, DUSP23, NRAS, FAR1, NEFM, TNRC6A, MITF, CD40LG, IFRD1, HOMER2, TBCB, PDLIM5, BMF, UBE2Q1, SMO, AARSD1, RACGAP1, FOXO1, TMEM184B, TGFBR2, FZD3, TRIM63, TAF9B, RHOC, BCL2L11, EGR1, SLC1A4, PKN2, RHOG, FBN2, SELE, MDM4, C1orf56, PBRM1, BMI1, RAD23B, ROCK1, RANBP3, YES1, ZNF236, SERINC3, MSI2, TET1, PRIM1, HOXD8, IFI27, MRPS33, FN1, SLC12A2, ERBB4, EIF2S1, SFPQ, RAB1B, IBSP, CDC7, CTNNBIP1, NPC1, SMARCB1, MYB, MCM10, SRPRB, TUSC2, TFG, ITGA9, PTPN12, IRF4, PDHA2, RPS7, ATP6V0A1, SHOC2, CEBPA, HNRNPK, KDM1A, PYM1, WNT1, SLC16A3, MPZL1, PHLDB2, NOTCH4, KRT80, UGDH, RHOT1, SERP1, PPARA, CXCR4, MECP2, TRIB3, AP2A1, PPP1R7, UTP15, JAK1, DEMA1, AHR, DERL1, UBE2V1, INPP5D, JARID2, COL5A3, DPH1, ATF6, SLC35A4, PAK1, ARID2, FBN1, ARFIP1, ATRX, KIF22, BAK1, GGCT, NARS1, MMP13, SMAD5, CGN, GRM7, ATXN1, MMS22L, PPP3R1, CIAO2A, HMGA2, CNOT8, CAPZA1, RBM19, CASP7, MAGEA2, MYCBP, GALNT1, B3GALT4, GTF2I, CDK8, VAMP2, ARHGAP32, ITGA2, TMEM43, ROCK2, P4HB, TNC, PPL, YAP1, IPO4, GALNT7, SLC25A22, EP300, HIF1A, TNFSF9, REST, MGME1, CHIC2, PDCD4, IGF2BP1, CBLN2, NUCB1, PHC2, HDAC4, SCAMP1, LRRC8C, HYAL3, CTNNB1, ALG3, PICALM, ZAP70, MAGEA12, NFE2L1, PRDM1, MTAP, FOSB, MED16, PTP4A3, IFNGR1, FGB, IL6R, CD44, CA12, MYO10, LY6K, ONECUT2, SEC24A, KMT2A, RAB27B, PIK3R1, EBP, TNFRSF10A, MTA2, IER3, LAMC1, DSG2, EIF4A2, KLF5, TDG, HNF4A, GOLGA5, NCOR2, PDGFB, TNFSF11, HRAS, PANX1, HNRNPDL, HNRNPM, RBL2, MAP1A, BCL6, TWF1, PTPA, HPN, BCL2, SPARC, RUNX2, PLAG1, FADS2, LIN28A, RRM1, PROX1, ADIPOR2, RAB6A, HOXC8, CDK6, G3BP1, TOB2, TRIP13, ATP2B1, SMARCD2, PEDS1, HSPA1A, LPL, OSGEPL1, STRADB, BIRC2, CASP3, C20orf204, MIB1, FRG1, PFN2, PDCD6, CDC14B, MAD2L1, GFPT1, EFNA1, STK3, PA2G4, RTL1, MOSPD2, TP53BP2, CTSL, STRN, ADAM12, DNMT1, FBXW11, DNAJC19, NPAT, PCBP1, IGFBP3, CCNF, C1D, CXCL8, PLAUR, TRIM71, HSD17B12, SOX2, ABCC1, DLX5, SOCS4, DACT3, FGFR3, CRKL, HSDL2, TSC22D3, CDC25A, TRABD, AKAP8, ICAM1, E2F2, SNAP23, MCL1, RAB30, VSNL1, ABL1, RTN4, SP4, TSPAN3, TAB2, GOLPH3L, CDC42, RING1, HBEGF, PGC, CDH1, LOXL2, CBFB, RRP36, SPRY1, PIK3R2, INSM1, TTC9C, COL1A1, DICER1, GNA13, CDH2, ARF4, GADD45A, DDOST, CD164, MYCN, HTR2C, CCNJ, GYS1, GEMIN4, ADCY6, IL1R1, S100A9, STMN1, MUC17, MRM1, HMOX1, MATR3, SMAD4, ACVR2A, SERPINE2, LACTB, KRT7, EIF4E, PTGS2, PDCD6IP, PDE12, KCNN4, HSPA1B, ZBTB10, M6PR, MEIS2, ARHGAP29, XBP1, LRP4, DAP, TIMP3, SERBP1, MDGA1, DCTPP1, PSAT1, DNMT3A, PLAT, DAB2IP, RBM8A, EIF3J, TYMS, SLC4A7, ITGB8, SOD1, ASXL2, RXRB, MMP16, TUBB3, ARL15, POLD1, CTBP1, IKBIP, PIGR, POU5F1, KPNA3, SLC39A10, MLLT1, SLC30A1, TP63, TXNDC12
